Gene lists read by software from the paper's tables and supplementary files (Rummagene). Names were converted to human gene symbols, whatever the organism studied; row order is not kept.

Genes (5): NAMPT OGA OGT PCK2 SLC2A1
Column: mmc1.docx-1-Specific_protein
Caption: Multimedia component 1

Paper: PMC8379496
